Paper: PMC6635093
Gene lists read by software from the paper's tables and supplementary files (Rummagene). Names were converted to human gene symbols, whatever the organism studied; row order is not kept.

Column: PRCA-13-na.nxml--Unnamed_0
Caption: The significance of differences was assessed using the Student's t‐test with Bonferroni adjusted p‐value (0.05/**2**)  Nineteen differentially expressed proteins (log 2 scale) between the APL and non‐APL AML patient samples. Median expression levels are relative to the healthy CD34+ cells. p‐Values are Bonferroni adjusted (alpha < 0.05). Proteins are listed alphabeticallyProteinASNSBCL2BCL2L1CDKN2ADIABLOIGFBP2PIK3CARPS6.pS240_244YAP1.pYWHAZ
Genes (8): YWHAZ, IGFBP2, CDKN2A, ASNS, BCL2L1, DIABLO, PIK3CA, BCL2

Column: PRCA-13-na.nxml--Unnamed_4
Genes (5): KDR, ATG7, ZNF346, PTPN11, INPPL1
